Source: Rummagene, which extracts columns of genes from supplementary tables. Genes are given as human symbols even where the study used another organism, and not in the table's order.

Genes (194): ACACA, ACVR1C, ADAMTS3, ADD3, ADGRE2, AHI1, AIM2, AP3D1, ARHGAP24, ARIH1, ARL2, ARL6IP5, ASPN, ATP1A1, ATP5IF1, ATP6V0A4, BAG4, BCL10, BCL2, BDKRB2, BMPER, C1QTNF3, CALM3, CAMK1, CAPN1, CASK, CASP3, CAVIN3, CCND3, CD47, CDH17, CELSR1, CNP, COL4A6, COPG1, COXFA4, CTSZ, CXCL12, CYLD, DECR1, DNM1L, DRAXIN, EDNRA, EEF1A2, EIF2B3, EMILIN1, FLT3, FURIN, GAL, GIP, GNAT3, GPER1, HSD17B10, HSP90AA1, HSP90AB1, HSPD1, HSPE1, HYOU1, IL34, IL4R, ILDR2, IRF1, ISLR2, ITGA3, ITGA4, KAT2B, KCNA1, KCNA2, KCNF1, KIF1C, KLHL22, LGALS3, LGR4, LIMK1, LMNA, LMOD2, LOXL1, LRIG1, LRRK2, MAPK9, MAPRE3, MB, MCOLN3, MDK, MEF2C, METRN, METTL3, MMP14, MOAP1, MPC2, MPHOSPH10, MRPS16, MRPS21, MYO10, MYO18A, MYO5A, MYOC, NDUFA1, NEK10, NHS, NLRP3, NME1, NOX4, NTRK3, NUCLEOLIN, OAZ2, OR5P3, ORAI1, OSBPL8, OXCT1, PA2G4, PAIP1, PAK3, PCSK1, PEBP1, PITHD1, PIWIL2, PKN1, PLA2G3, PLAUR, PLEKHG5, PMEPA1, PRDX2, PRKAR1A, PRNP, PRR4, PSD4, PSMC1, PTAFR, PTGER3, PTN, QDPR, RAC2, RAG1, RBX1, RELB, RELN, RGMB, RIGI, RIPK2, RNF180, ROM1, RPL5, RPN1, RPS23, RSAD2, SCIN, SDC1, SDK1, SEC22B, SELENOK, SEMA4F, SEMA6B, SEMA7A, SFRP2, SH3GLB1, SH3KBP1, SHANK3, SHISA3, SLC43A3, SLC7A10, SLCO4C1, SOCS1, SPRED1, SPRED2, SRXN1, ST3GAL4, ST6GALNAC4, STT3B, STUB1, SV2B, SWAP70, SYAP1, SYK, SYNPO, TAS2R4, TFAM, TMBIM1, TMTC3, TPRG1L, TRPV2, TTL, TUBA1A, TUBB2B, TUBGCP2, UBASH3B, UBB, UQCR10, VEGFC, VPS8, VTCN1, XRCC6, YIPF5, YWHAE
Column: NIHMS2045162-supplement-Supplementary_Table_2.xls-GO_MSC-MEMvsMSC-KSHVMEM_Long-Unnamed_68

Genes (183): ABCC8, ABCE1, ACE, ACSL1, ADAM9, AFG3L2, AKR1B1, AKT2, ANXA1, APLP1, APLP2, APP, ATP1A1, ATP2B1, BAD, BCL10, BCL2, BMP4, BMPER, C1QBP, CA7, CACNB4, CAMK2D, CASP3, CBFB, CCR1, CD177, CD44, CD47, CDK4, CHCHD2, CHST11, CHST4, CLIC4, COL4A6, COX6B1, CPT1A, CRYGS, CTSZ, CXCL12, CXCL14, CYLD, CYRIA, DHX36, DMAC2, DSG2, EDEM2, EIF4H, ELOVL1, EPS8, ERMN, FBN2, FBXO33, FKBP10, FOXL2, GIT1, GLUD1, GPER1, GPRASP3, GRINA, HACD3, HEXB, HSD17B10, HSP90AA1, HSPA5, HTATSF1, IKBKB, IL11, IL6R, IRF1, ITGA3, ITGA4, ITGA6, L1CAM, LAPTM5, LGALS3, LIMK1, LIX1L, LMOD2, LPCAT1, LRP8, LYSET, MFSD2A, MLEC, MON1A, MOSMO, MPC2, MRPL47, MSN, MYO18A, MYOC, NDN, NDRG4, NET1, NKX3-2, NLGN4Y, NLRP3, NPC1, NQO1, NRCAM, NUP88, OR5P3, OST4, OXCT1, PCSK1, PDCD5, PDGFRA, PDPN, PENK, PES1, PLA2G10, PLA2G3, PMEPA1, POMT2, PPIF, PRKACA, PSME2, PTPRC, PXN, PYCARD, RAG1, RALB, RDH5, RDX, RELN, RFFL, RGN, RHOQ, RNF125, ROM1, RPS6, RSAD2, SALL1, SAR1A, SASH1, SDC4, SEC31A, SELP, SEMA4B, SEMA6B, SEMA7A, SESN3, SHANK3, SIPA1, SLC7A10, SLIT2, SNCG, SOCS1, SOCS5, SPI1, SPINT1, SRI, SSX2IP, ST3GAL4, STX1B, TACC1, TAS2R1, TBXA2R, TESC, TIMM8B, TLR10, TLR6, TMIGD3, TOMM40, TOR1A, TP63, TRAK2, TREM2, TRMT10C, TRPV2, TSR3, TTBK1, TWSG1, UBE2L3, UBQLN2, UBQLN4, VEGFC, VIM, VPS37D, VWF, WFS1, YES1, YWHAE
Column: NIHMS2045162-supplement-Supplementary_Table_2.xls-GO_MSC-MEMvsMSC-KSHVMEM_Long-Unnamed_69

Genes (181): ABCC8, ACOX2, ACSL1, ACVR1C, ADORA1, AHI1, ANKH, ANXA1, APP, ARL3, ATG12, ATP1A1, ATP2B1, ATP2B4, BCL2, BCL2L2, BMP4, BRK1, C1GALT1C1, CACNA2D1, CASQ1, CCR1, CD101, CD109, CD22, CD276, CD47, CDC27, CDC37, CHRM3, CNBP, CNGA3, COA1, COPB1, COXFA4, CRAT, CUL4A, CXCL12, CXCR4, CYLD, CYRIA, DCC, DDA1, DGUOK, DTX3L, E2F1, EDEM1, EIF5A, EMILIN1, FASTKD5, FBN2, GADD45G, GAL, GALNT4, GCLM, GLUD2, GPD1L, GPER1, GPR3, GRAMD1C, GRPEL1, HECW1, HFE, HSP90AA1, HSP90AB1, HSPD1, IDH1, IFIH1, IL6R, IL6ST, IRX3, ITGA6, KAZALD1, LACC1, LDLRAD3, LGALS3, LIF, LILRA6, MAPKAPK3, MDK, MEF2C, METRN, MFAP2, MGAT2, MGAT5, MKKS, MPC2, MPST, MSR1, MYO18A, MYO1D, MYRIP, NDUFB6, NFIB, NLGN4Y, NMB, NOL11, NPC1, NSA2, OPA1, OR5P2, PARK7, PCYT1A, PDE1B, PDGFRA, PDPN, PIN4, PLA2G10, PLCE1, PMEPA1, PNP, POGLUT1, PPP3CA, PRKACA, PRKAR1A, PRMT6, PRNP, PSMB7, PTGER4, PTPRC, RAB11A, RABL3, RALB, RCC1L, RHOQ, RIPK2, RIPK3, RND2, RPGRIP1L, RPS17, SCAMP5, SDC4, SEC14L2, SEC62, SEMA4B, SEMA6B, SEMA7A, SIRPB1, SLC17A5, SLC25A12, SLC25A22, SLIT2, SMYD3, SNCG, SOCS5, SPRY1, SPTBN2, SPTBN4, SRD5A2, SSNA1, ST3GAL4, STIM2, STRA6, STT3B, STYX, SYT7, TAS2R1, TAS2R46, TBX2, TGFB3, TIMM13, TIMM8B, TLR1, TNFAIP3, TNFRSF21, TP63, TREM2, TRIM6, TTBK1, TTL, TUBB2A, UBASH3B, UBB, UBE2D3, VAMP3, VPS35, VTCN1, WFS1, WNT11, XKR4, ZDHHC9
Column: NIHMS2045162-supplement-Supplementary_Table_2.xls-GO_MSC-MEMvsMSC-KSHVMEM_Long-Unnamed_70

Genes (183): ABCA9, ABCB11, ADAMTS4, ADH7, AKTIP, ANOS1, ANXA1, APP, ARL8B, ARMCX5-GPRASP2, AURKA, BDKRB2, BMP4, BTBD1, C1QBP, CAPN1, CAPN2, CAT, CBFB, CD276, CD47, CHRM3, CHST6, CLIC4, CMKLR1, CMTM7, COXFA4, CXCL12, CYB5A, CYLD, CYRIA, DKC1, DNAJA1, DPP4, DRAXIN, EEF1A2, EGFLAM, EIF2A, EIF2AK2, EIF2B3, EIF5A, EMILIN1, EPHA6, ETFA, FBN2, FLII, FLT3, GABARAP, GAL, GCLM, GLYATL2, GNAT3, GPER1, GPRASP3, GSTO1, HGFAC, HS3ST3B1, HSP90AA1, HSPH1, HYAL2, IGFBP1, IL6R, IL6ST, IRF1, IRS1, ITGB1, KAZALD1, KIF13A, LAMA1, LAPTM5, LGALS3, LGR4, LMOD2, LOXL1, LRP8, MAIP1, MAPK8IP1, MCOLN3, MDK, MGST1, MKKS, MMP2, MOAP1, MRPS22, MSX1, MVP, MYO3B, MYOC, NAPEPLD, NDUFA13, NDUFAF2, NDUFB11, NDUFB3, NEURL1, NLRP3, NTRK3, NUMB, OAS3, OAZ2, OR5P2, OST4, OXCT1, PARD6B, PARP14, PDGFRA, PFDN1, PFKM, PIK3CB, PKM, PKN1, PLA2G10, PLA2G3, PLCE1, PLEK, PLEKHG5, PLPP3, PNP, POLB, PPP3CA, PQBP1, PRDX1, PRDX6, PRKAR1A, PRMT6, PRORP, PSMA2, PSMD10, PSMD13, PSTPIP2, PTPRO, RAB13, RAB1B, RAG1, RANGAP1, RAP1GAP, RBSN, RDH14, RELN, RET, RGS8, RHOQ, RIGI, RIPK3, RNF125, RNF14, RPF1, RPL18, RSAD2, RTN4R, RYR2, SCN1A, SEC22C, SEC61B, SEPTIN9, SLIT2, SNCG, SOD1, SORCS3, SPI1, SPRED2, STRA6, STRAP, TAS2R3, TFPI, TIMP1, TLR5, TNFAIP3, TNFSF4, TOR1A, TRIB2, TRPC6, TTC8, TUSC3, UBASH3B, UBB, UBQLN1, VEGFC, VTCN1, XRN2, YES1, ZFAND2A, ZMPSTE24, ZPR1
Column: NIHMS2045162-supplement-Supplementary_Table_2.xls-GO_MSC-MEMvsMSC-KSHVMEM_Long-Unnamed_71

Genes (174): ABRACL, ACADSB, ACSL1, ADTRP, AIM2, ANXA1, ARL2, ARL6IP5, ATP1A1, ATP2B1, ATP2B4, ATP5IF1, BAD, BAG4, BAK1, BCL10, BCL2, BMP4, BOLA3, C1QTNF3, C2CD4A, CALM3, CAMK2A, CAMK2D, CAPZA1, CAPZA2, CASP3, CASS4, CBFB, CCT3, CCT8, CD177, CD44, CD96, CFL1, CLIC2, CLIC4, CRTAM, CTDSPL, CXCL10, CXCL12, CXCR4, CYC1, CYP1A1, DAB2IP, DDRGK1, DGUOK, DNAJA1, DNAJC15, DSG2, EDEM1, EDNRA, EIF5, EMILIN1, EXTL2, FBXO4, FTH1, FZD8, GAS2, GFAP, GLUD1, GNA12, GNPDA1, GOLGA4, GPX1, GRM6, GSTO1, HAS2, HEBP2, HLA-DMA, HSPH1, IL1R2, IL6ST, IRAK4, IRF1, IRS1, ITGA4, ITPKB, KCND1, LGALS3, LIF, LMOD2, LOXL1, LRAT, LRP8, LRRK2, MAGT1, MAP1A, MAP1B, MARCHF5, MBTPS1, MCTP1, MEF2C, MFSD2A, MKKS, MMP12, MMP2, MPC2, MRPL20, MRPL23, MRPL49, MSN, MSX1, NDRG3, NET1, NR4A2, NUBPL, PAK3, PARL, PDGFRA, PIK3CG, PIR, PLA2G1B, PLA2G3, PLCD1, PLCE1, POGLUT1, PPIF, PRKACA, PRKAR1A, PTGER4, PTGES3, PTPRC, PYCARD, RAB13, RAB3D, RANGAP1, RAP1GAP2, RET, RIPK3, RNF125, RPL35A, RPS16, SCFD1, SDK1, SEMA6D, SEMA7A, SEPTIN9, SERP1, SH3GLB1, SIX4, SLBP, SLC16A12, SLC4A10, SLIT2, SORCS3, SPINT1, SPR, SPRED2, SRD5A2, SRI, ST6GALNAC5, STX1A, STYX, TAS2R3, TENM4, TFPI, THRB, TICAM2, TLR5, TNFRSF21, TNFSF15, TNFSF4, TREM2, TRPV2, VPS41, VTA1, WNT11, WNT5B, YES1, YWHAQ, ZDHHC2, ZNF804A, ZSWIM7
Column: NIHMS2045162-supplement-Supplementary_Table_2.xls-GO_MSC-MEMvsMSC-KSHVMEM_Long-Unnamed_72

Genes (169): AADAT, ABCC8, ACSL1, ACVR1C, AIDA, ALDH2, ANXA1, APLP2, ARF6, ARL6IP5, ATP1B3, ATP2B1, BCL2, BDKRB2, BMP4, BTRC, CAB39L, CALM3, CAMK1, CAMK2A, CAMK2D, CAPZB, CASP3, CASQ1, CASS4, CAV1, CCND3, CCT3, CCT6A, CD177, CD276, CD47, CHMP3, CKLF, CPLANE2, CPT1A, CSDE1, CX3CR1, CYLD, DDX10, DNAJA1, DNAJC10, DOK5, DPH3, EDEM2, EDEM3, EIF3L, EMB, EMILIN1, EPG5, EPHA10, FOXL2, GALNT7, GAS2, GFAP, GIP, GIT1, GLUD1, GPD2, GPER1, GRN, HOMER3, HSP90AB1, HYAL2, IL4R, IL6ST, ITGA3, ITGA4, ITGB1BP1, KCNA2, KIAA1755, KLRC1, L1CAM, LGALS3, LMOD2, LY96, MDK, MEF2C, MGAT5, MPC2, MPV17L2, MRPS7, MSN, MVP, MYO1B, NCOA4, NDUFAF2, NECTIN1, NENF, NKX3-2, NTRK3, NUDT14, OAS2, OR5P3, PARP1, PCDH17, PCYT2, PDGFRA, PDZRN3, PFDN6, PIK3CG, PITHD1, PLA2G3, PLCD1, PLEKHF1, PMPCA, PNP, PPIB, PPP1CC, PPP2R1A, PRDM12, PRDX2, PRKACA, PRNP, PSMB3, PTGER4, PTPRC, RAB7B, RAG1, RIPK2, RIPK3, RPS6KB2, RRAD, SALL1, SDC4, SDHAF3, SDHB, SEMA6B, SEMA7A, SHOX2, SLC25A22, SNCG, SOCS1, SOD1, SOD2, SORD, SPINT1, SPTBN2, STIM2, SYK, TECR, TGM2, TIMM8B, TKT, TMC1, TMOD1, TMTC4, TNFAIP3, TNFAIP6, TNFRSF18, TNFRSF21, TNFSF15, TNFSF4, TOMM70, TRAPPC1, TRIM6, TTBK1, TUSC3, TWSG1, TYRO3, UQCC3, UTP20, WDR43, WNT10B, XRCC5, XRCC6, YWHAQ, ZMPSTE24, ZW10
Column: NIHMS2045162-supplement-Supplementary_Table_2.xls-GO_MSC-MEMvsMSC-KSHVMEM_Long-Unnamed_73

Genes (167): ABCC8, ABCE1, ACOX2, ACSL1, ADTRP, AIM2, ANXA1, APP, ARL6IP5, ATP2B4, BCAP29, BCL2, BDKRB2, BMP4, CALM3, CALR, CAMK2A, CAMLG, CASP3, CASQ1, CCR1, CD47, CDK4, CELSR1, CHST11, CLCF1, CLSTN2, CNIH4, COX8A, COXFA4, CSGALNACT2, CWH43, CYLD, DNAAF4, DNAJA1, DOK2, DOLK, EGR3, EIF3H, EMILIN1, EMP2, EPHA4, EPS8, ETHE1, FGL2, FIS1, FXN, GAL, GAS2, GIT1, GLUL, GMFB, GNAI3, GPER1, GSTA4, HOOK3, HSP90AA1, HSPD1, IDH1, IL6R, IL6ST, ITGB1BP1, LAPTM5, LGR4, MAGT1, MDK, MFSD2A, MGST3, MIPEP, MKKS, MMP12, MMP2, MRPL18, MTREX, MYRIP, NAA38, NECTIN1, NET1, NFIB, NHP2, NHS, NQO1, NUBP1, OXCT1, PAK3, PARK7, PARP1, PATJ, PCDHB5, PDGFRA, PIK3R2, PKN1, PLEKHF2, PNPLA3, POMGNT1, PPP1CA, PPP1CC, PPP2R1A, PPP3CA, PRNP, PTGER4, PTGES3, PTN, PTPRC, PYCARD, RAB13, RACK1, RALB, RCC1L, RELN, RET, RGS16, RIPK3, RPL35A, RPS25, SAMM50, SBDS, SCAMP1, SCARB2, SCO1, SDC4, SDHAF2, SELENOT, SEMA4B, SEMA6D, SH2B3, SIRPB1, SNX3, SNX9, SOCS1, SOCS5, SOD1, SPI1, SQSTM1, SRD5A2, ST6GALNAC5, STEAP4, STYX, SYK, TAF9, TAS2R1, TBX3, TBXA2R, TCF7, TFB1M, TGFB3, TIMM10B, TIMM8A, TLR1, TMBIM4, TMC1, TMED9, TNFSF4, TREM2, TRIM39, TTBK1, TUBGCP5, UBE2D3, UFD1, USP14, VBP1, VCP, WFDC1, XKR4, YES1, ZNF365, ZPR1
Column: NIHMS2045162-supplement-Supplementary_Table_2.xls-GO_MSC-MEMvsMSC-KSHVMEM_Long-Unnamed_74

Genes (164): ABCA9, ACACA, ADD3, AEBP1, AIM2, AKAP5, AKR1A1, AMN, ANOS1, AP1B1, APP, ARHGAP6, ASPH, ATP1B3, B4GALT2, BAD, BCAN, BCL2, BMS1, C1QBP, C3AR1, CANX, CARM1, CASK, CASP3, CCT2, CD177, CD83, CHRNA9, CKLF, COTL1, COX7B, CPT1A, CRYGS, CSPG4, CTDSPL, CTSZ, CXCL12, CXCR4, CYLD, DLD, DNAAF19, DYRK3, EIF2B3, EMP2, FABP6, FBN2, FGL2, FLT3, GABARAP, GAL, GBF1, GIT1, GLUL, GNAZ, GNPTAB, HLA-DMA, HSPA5, HSPD1, IKBKB, IL11, IL4R, IL6ST, IRAK4, KANK1, KEAP1, LGALS3, LIF, LIMK1, LRRK2, MAIP1, MAN1A2, MAN2A1, MAN2B1, MDFIC, METRN, METTL5, MICU2, MKKS, MRPL30, MRPS16, MYOC, NDUFB2, NHS, NPM1, NRGN, OAS1, OPRL1, OR5P2, OTOL1, OXA1L, PAK3, PARK7, PARP1, PCSK1, PDE1B, PDE4B, PDGFC, PDGFRA, PFKM, PFN2, PIGN, PIK3R1, PLA2G10, PLA2G15, PLAG1, PLB1, PLIN3, PMEPA1, PNP, PPP3CA, PRDX2, PRKACA, PRKAR1A, PSMC4, RAB3D, RAB8B, RAC3, RARG, RELB, RHOD, RHOQ, RILP, RIOK1, RPL11, RPL22, RRAD, RRP15, RSAD2, SALL1, SDHB, SIRPB1, SLC17A5, SLC25A32, SLC27A4, SOBP, SOCS5, SOD1, SPG7, SQSTM1, ST3GAL4, STK17B, SUMO1, SYAP1, SYT17, TLR1, TMPRSS3, TMTC4, TNFRSF21, TNFSF4, TRIM6, TRPC6, TSLIG3A, TSPAN8, TTBK1, TWSG1, UFM1, UQCRQ, VCPIP1, VDAC2, VIM, WNT11, WNT5A, YWHAE
Column: NIHMS2045162-supplement-Supplementary_Table_2.xls-GO_MSC-MEMvsMSC-KSHVMEM_Long-Unnamed_75

Genes (164): ADISSP, ANXA1, AP1B1, AP1S1, ARL2BP, ARMCX5-GPRASP2, ATP5ME, ATP5PF, ATP6V0C, BAD, BMP4, CCBE1, CCNE1, CCT5, CCT7, CD177, CD47, CEP290, CFI, CHCHD4, CHMP4B, COL5A3, CPT1A, CRYGS, CXCL12, CXCR4, CYLD, DGAT2, DNAJC15, DOCK2, DOLK, DPH3, DPYD, EIF3H, ELOVL1, EMILIN1, ERLEC1, ETFA, FAH, FDFT1, FGF1, FOXL2, FUT5, FXN, GABARAP, GCLC, GPER1, GXYLT1, HADHA, HAS2, HECTD1, HIPK2, HOXB7, HSPA8, HSPD1, HYAL2, IFIH1, IGFBP5, IL4R, IL6R, IL6ST, ITGA4, ITGAX, ITPKB, KCNU1, KCTD17, L1CAM, LAMA2, LAMTOR5, LIMK1, LOXHD1, LRRK2, LY96, MAPK8IP1, MAPK9, MAPRE3, MDH1, MEF2C, MFSD2A, MGAT4B, MPP1, MRPL35, MRPL47, MRTO4, MSR1, MTHFD1, MVP, MYL2, MYPN, NDUFAF2, NDUFAF6, NDUFS3, NLRP3, NOP14, NPM1, NR4A2, OAZ2, OSR1, OTOL1, PARP1, PARP14, PDGFRA, PFDN5, PFN2, PIK3R2, PKN1, PPIB, PPP3CA, PRDM1, PRKAR1A, PYCARD, RANGRF, RARG, RASGEF1B, RELN, RIGI, RPP21, RPS24, RPS25, RSAD2, SCN1B, SDC4, SDHAF2, SDK1, SELENON, SELP, SEMA6B, SERP1, SIRT6, SLC25A22, SLIT2, SOCS5, SPTBN2, SQSTM1, STIM2, STOML1, STX1B, SYNDIG1, TACSTD2, TAS2R3, TIMM22, TIMP1, TLR5, TMED4, TMX1, TNFAIP3, TNFAIP6, TNFSF12, TREM2, TWSG1, TXN, UBA6, VAPA, VEGFC, VPS25, VPS37D, VPS4A, VPS8, WASF3, WFDC1, WFS1, YES1, YTHDF2, ZNF365
Column: NIHMS2045162-supplement-Supplementary_Table_2.xls-GO_MSC-MEMvsMSC-KSHVMEM_Long-Unnamed_76

Genes (154): ABCB11, ACVR1C, ADH7, AHI1, AIDA, ANXA1, APBB1, APP, ARF3, ARPC2, ATP2B4, B4GALT2, BAD, BAG4, BATF2, BCL2, BDKRB2, BMP4, BTBD3, C1GALT1, C1QTNF3, CA12, CAPZA1, CASS4, CBFB, CD47, CISD1, COL5A3, COTL1, COX7B, CTSB, CXCL12, CYP1A1, DNAJA1, DNAJC10, E2F1, EIF2AK4, EIF3G, EMB, EMILIN1, ERI3, EXT2, FABP6, FGL2, FHOD1, GABARAP, GLUL, GPD1L, GPER1, HACD3, HLA-DMA, HS3ST3B1, HSP90AB1, HSPA8, HSPE1, IDH3G, IFNA1, IGFBP1, IL4R, IL6ST, ITGA6, ITGB1BP1, JUN, KY, L1CAM, LACC1, LAMA1, LRP8, LTBP4, MAN1A2, MCTP1, MEF2C, MICU2, MIGA1, MMP2, NDUFA8, NET1, NEURL1, NKD2, NPY1R, NRCAM, NRP1, NSDHL, OAS2, PARK7, PARP1, PARP14, PCLO, PDCL3, PDGFRA, PIEZO2, PIK3CG, PLA2G12A, PLA2G3, PMPCA, PPP1CA, PQBP1, PSMC1, RAB13, RAC3, RALA, RCC1L, RELN, RET, RFFL, RIPK2, RIPK3, RPL5, RSAD2, SAE1, SAMSN1, SCN1B, SEC13, SEMA7A, SF3B6, SH3D19, SH3KBP1, SHANK3, SIGMAR1, SLC28A3, SLC39A8, SLIT2, SNAPIN, SOCS1, SOCS4, SPI1, SRI, STUB1, STX1B, SUV39H1, SV2A, SWAP70, TACO1, TESC, TFPI, TGFB3, TICAM2, TIMM50, TMED2, TMSB4X, TRAPPC4, TTC36, TUFM, TYRO3, TYRP1, UBASH3B, URI1, VEGFC, VPS4A, VWF, WFS1, XRCC5, XRCC6, YES1
Column: NIHMS2045162-supplement-Supplementary_Table_2.xls-GO_MSC-MEMvsMSC-KSHVMEM_Long-Unnamed_77

Genes (156): ACER3, ADAM19, ADD1, AHI1, AIDA, AKR1A1, AKR7A2, ANAPC13, AP1B1, APOA1, APOL2, APP, AQP3, ARMC10, B3GNT9, BCL10, BCL2, BLOC1S2, BRK1, C1GALT1C1, C1QBP, CAB39L, CALM3, CAMK1, CAPN2, CASK, CASP3, CD47, CD59, CD99, CHST11, CILP, CMBL, COA8, CSTB, CXCL10, CXCL12, CYFIP2, DOCK2, DPH3, EDEM1, EIF2B3, EIF3A, EMILIN1, ERGIC3, FGF1, FHOD1, FIS1, FUT5, FXN, GIP, GIT1, GLUD1, GMFB, GRAMD4, HADHA, HCAR2, HSPD1, IFNA1, IFNA13, IL11, IL6R, ITGB1, ITGB2, ITGB5, KCNA2, KCTD17, LAMA2, MAN2A2, MDFIC, MDK, MEF2C, MMP12, MPST, MRPL16, MRPS22, MSN, MSX1, MYO18A, MYOC, NDUFB5, NDUFS3, NDUFS5, NDUFS8, NEK10, NEU1, NMB, NOB1, NUDC, NUMB, OGFOD1, OMP, PAK3, PARP1, PDGFC, PIK3R2, PIP4K2B, PMEPA1, PNPLA6, PPP2R1A, PRELID1, PRKAR1A, PSENEN, PTTG1IP, RAB1A, RALA, RAP2B, RELN, RHOQ, RIGI, RNF112, RNF125, RPL7A, RPS6, RSAD2, RUVBL1, SCARB2, SDC4, SDCBP, SELENON, SEMA4B, SEMA6D, SHANK3, SIPA1L2, SLC16A12, SLC66A1, SLIT2, SMARCC1, SMDT1, SNAP47, SNX3, SOCS5, SOD1, SPI1, SPRED2, SRI, SSTR1, STK17B, STRA6, SUB1, TECR, TIMM10B, TIMP1, TNFAIP6, TOMM20, TUBA1A, UBQLN1, UBQLN2, UGGT1, UQCRB, VCP, VRK2, WASHC5, WDR46, WNT11, XRCC5
Column: NIHMS2045162-supplement-Supplementary_Table_2.xls-GO_MSC-MEMvsMSC-KSHVMEM_Long-Unnamed_78

Genes (154): AATF, ABCC8, ACOT11, ACVR1C, ADTRP, AEBP1, AIM2, AKAP5, AKT1, ALOX15B, ALOX5AP, ANXA1, AP1S1, AP3D1, APBA1, APP, ATP1A1, ATP1B3, B3GNT2, BAG1, BAG4, BANK1, BCAP31, BCL10, CALM3, CAPZA1, CD47, CDC37, CHRM3, CIB1, CILP, CINP, CLCF1, CLDN7, CLSTN2, CMKLR1, CNPY4, COL11A1, COMMD1, CPT1A, CREB3, CSGALNACT2, CXCL3, CXCR4, CYB5B, CYRIA, DAB2IP, DISP1, EDNRA, EMP2, FBN2, FGL2, FRMPD4, FZD1, GFAP, GM2A, GMFB, GREM2, GSN, GTF3C1, HGFAC, HOXB7, HSPD1, IDH3A, IER3IP1, IFNA13, IL11, IRAK4, IRF1, ITGAX, LACC1, LAMA2, LRAT, LRP8, LTBR, LXN, MAPKAP1, MDFIC, MMP2, MRPL23, MRPS27, MX1, MYO18A, MYO5A, NCEH1, NDUFA1, NDUFA3, NDUFA8, NLRP3, NOP16, NUCLEOLIN, PAK3, PARK7, PCLO, PDE12, PEF1, PGRMC1, PI4KB, PIK3R2, PIN1, PKM, PLA2G3, PNP, PPIB, PPP3CA, PRELID1, PRKACA, PRKAR1A, PSMB9, PTPRC, PYCARD, RANGRF, RHOD, RIPK2, RNF125, RPS7, RSAD2, RTN4R, RXYLT1, RYR2, SAR1A, SASH1, SEMA7A, SERP1, SIX4, SLC11A2, SLC39A8, SLIT2, SNX9, SOCS5, SPINT1, SPTBN4, SYK, TCF7, TENM4, TESC, TIAM1, TLR5, TMED10, TMEM237, TMOD2, TNFRSF21, TNFSF12, TPM3, TSPAN6, TWF1, TWSG1, TXNDC17, UBASH3B, UBQLN1, UFD1, VIM, XRCC6, YTHDF2
Column: NIHMS2045162-supplement-Supplementary_Table_2.xls-GO_MSC-MEMvsMSC-KSHVMEM_Long-Unnamed_79

Genes (147): ACSL1, ADD3, ADTRP, AIM2, ANXA1, APBA1, ARL6IP5, ARMCX5-GPRASP2, ASAH1, ATP2B4, ATP6V0A4, B3GNT9, BAD, BCR, C1QTNF3, CALM3, CAMLG, CASK, CAV1, CBR1, CCT8, CD109, CD47, CEP290, CHCHD2, CNTN4, COPE, CPA3, CSF1, CTSZ, CUBN, CYLD, DDRGK1, DEGS1, DIAPH1, DPM3, EDEM2, EDNRA, EIF2AK4, EPHA2, EPHB1, ERLEC1, FAIM, FHOD1, FLT3, FURIN, GBA1, GCLM, GIT1, GNG4, GPD1L, GPER1, GRAMD4, HADHB, HECW1, HEXB, HS3ST3A1, HSPD1, IRAK4, ITGB1, KPNA4, LACC1, LIF, LRP8, LRRK2, LY96, MAP3K5, MDFIC, MEF2C, MIPEP, MMP14, MPDU1, MPV17L2, MSN, NACA, NDUFV3, NEURL1, NLRP3, NOL11, NTRK3, NUDT16, OAS3, ORAI1, OXCT1, PAK3, PARP1, PDGFC, PDGFRA, PIK3R2, PLCB1, PPP2R1A, PPP3CA, PRDX2, PRDX4, PRELID1, PRXL2B, PTPRC, PYCARD, PYM1, QDPR, QRSL1, RAB22A, RAB39B, RAB7A, RAC3, RAP2B, RARG, RDX, RESF1, RET, RGS4, RHOQ, RIPK3, RNF138, RPL24, SDCBP, SEC24B, SEC61B, SKAP1, SLC35F6, SMDT1, SMS, ST3GAL4, STOML1, STRA6, STRADB, SUCLG1, SWAP70, SYNJ2BP, TAS1R1, TCF7, TIAM1, TIMM10, TMTC3, TNFAIP6, TNFSF4, TUBB2B, TWSG1, UBASH3B, UQCRB, VCP, VEGFC, WDR36, YES1, ZMPSTE24, ZNF365, ZNHIT6
Column: NIHMS2045162-supplement-Supplementary_Table_2.xls-GO_MSC-MEMvsMSC-KSHVMEM_Long-Unnamed_80

Genes (140): ADTRP, AKAP12, ANXA1, ANXA6, APBB1, ATP2B4, B3GNT2, BAD, BCL2, C1GALT1, C3AR1, CALM3, CANX, CAPZA1, CASP3, CCM2, CDC37, CHMP2A, CHMP2B, CISD1, COL11A1, COQ10B, COX18, CXCL10, CXCL12, EIF2AK4, EMILIN1, EMP2, EPHB1, ERLEC1, FABP6, FBXL17, FHOD3, FOXL2, GAL, GFAP, GLUD1, GPAT2, GPD1L, GPER1, GRM8, HADH, HAS2, HSD17B10, HSPD1, IDS, IL6ST, ITGA3, ITGB1, ITGB1BP1, LAMA1, LGR4, LIF, LIMK1, LMOD2, LPAR1, LPIN1, MAN2A1, MBOAT7, MID1IP1, MIEF2, MKKS, MLEC, MMD, MRPL18, MRPL54, MSX1, NAPA, NDUFA13, NLRP3, NTRK3, NUBP1, OAS2, OR1F1, PARP1, PATJ, PDPN, PFDN6, PHOSPHO1, PPIF, PPM1F, PPP1CC, PRKAR1A, PRMT1, PSEN2, PSMB2, PSMC4, PSMC6, PYCARD, RAB11A, RAC2, RACK1, RAG1, RANGRF, RAPGEF5, RELN, RIPK2, RIPK3, RNF112, RPF1, RPL7, RPS5, RPS7, RRP12, RSAD2, SAMD14, SCIN, SEMA4B, SERTAD2, SIGMAR1, SKAP1, SLC11A2, SMARCE1, SOD2, SPRED2, SPRY1, SPTLC3, SQLE, SRD5A3, SRI, STX1A, STX1B, SUCLG2, TGFB3, TIAM1, TMBIM4, TMEM106A, TMEM38B, TNFSF4, TREM2, TRIM6, TRPC6, TSPAN6, TTC8, TWSG1, UQCRC2, VEGFC, VPS37D, WIPI1, XIAP
Column: NIHMS2045162-supplement-Supplementary_Table_2.xls-GO_MSC-MEMvsMSC-KSHVMEM_Long-Unnamed_81

Genes (136): ABCC8, ACVR1C, AHCY, AIFM1, AKTIP, ALOX15B, ANXA1, ARF4, ATP1B3, BAMBI, BCL10, BLZF1, C1QBP, CA7, CALM3, CAPN2, CASP3, CBFB, CCT6A, CD44, CFL1, CHCHD4, CLCF1, CNTN4, COX4I1, COX5A, CPT1A, CTSZ, CYLD, DBI, DPEP1, DPM3, ENPP4, ERRFI1, EXOSC7, FASTKD2, FHOD3, FURIN, GALNT4, GFPT1, GRM8, HCAR2, HECTD1, HSD17B4, HSPD1, HSPH1, IL4R, IL6ST, IRAK4, IRX3, KCTD17, KIF13A, KL, KLHL22, LACC1, LAMA1, LGR4, LMOD2, MAN2A1, MAP1LC3C, MAPK9, MAPRE3, MEF2C, MMP2, MOXD1, MRPL30, MSMO1, MSX1, NAP1L1, NDUFA13, NDUFAF2, NLRP3, NPM1, PARK7, PHB1, PIK3CB, PIK3R1, PITPNM3, PLA2G10, PLA2G3, PNPLA3, PPP1CA, PRKACA, PRNP, PROCR, PSMB8, PTPRC, RAB13, RAB7A, RAC2, RAC3, RAET1E, RAG1, RALB, RAN, RANGAP1, RAP1GAP2, RGS4, RHOV, RIPK2, ROMO1, RPL35A, RPL7, RPS15, RTN4R, SCN1A, SEC61A1, SEMA4F, SHANK3, SIL1, SLC25A12, SLC25A22, SLC25A5, SLIT2, SNF8, SOCS1, SPTBN2, SRD5A2, SRI, STRA6, SWAP70, TBX15, TFRC, TLR5, TNFAIP3, TNFAIP6, TNFSF15, TOMM40L, TREM2, TSPAN8, TTBK1, TUBB2B, UBE2A, VDAC2, ZNF804A, ZYG11B
Column: NIHMS2045162-supplement-Supplementary_Table_2.xls-GO_MSC-MEMvsMSC-KSHVMEM_Long-Unnamed_82

Genes (134): ABCA13, ABCC8, ACACA, ACVR1C, ADTRP, ANXA1, ARHGAP24, ARL6IP5, BAD, BCL10, C1QBP, CD47, CFI, CHMP3, CHMP5, CHRNA1, CIB1, CLIC4, CLN5, CNTN4, DENR, DGUOK, DPH3, ECPAS, EEF1A2, EIF2B3, ELK3, EMP2, FDFT1, FXN, FZD1, GAL, GM2A, GNAZ, GPER1, GSK3A, HEXB, HS3ST3B1, HSPBP1, ICMT, IER3IP1, IL4R, IL6R, INPP1, ITGB1, ITPKB, KCND1, LACC1, LAPTM5, LMNA, MAPKAP1, MKKS, MRPL22, MRPL35, MSN, MZT1, NAA50, NAPA, NAXE, NDUFB1, NDUFV2, NEK10, NGRN, NMB, NQO1, NRCAM, NUBP1, OAS1, ODC1, OXCT1, PARD6B, PARP14, PDGFRA, PHOSPHO1, PIK3CB, PIN1, PLA2G3, PLAG1, PLAUR, PNP, PNPLA3, POFUT1, PPP2R1A, PPP3CA, PRELID1, PRKACA, PTGER4, PTGES3, PTPRC, PXN, RAB3D, RAG1, RARG, RCN3, RELB, RELN, RIPK2, ROCK2, RPL29, RPL35, RTN4R, SALL1, SCG5, SDC1, SELENOT, SEPTIN9, SLC25A22, SLC27A4, SLC6A2, SNX1, SOCS1, SOCS5, SPRY1, SPTBN2, SRI, STMN1, STT3B, STX1A, SWAP70, TBX2, TCP1, TFB1M, TICAM2, TIMP1, TLR5, TMED3, TOX, TTC36, UGGT1, UQCRC2, UTP20, VPS41, VPS4A, ZNF365
Column: NIHMS2045162-supplement-Supplementary_Table_2.xls-GO_MSC-MEMvsMSC-KSHVMEM_Long-Unnamed_83

Genes (133): ABCC8, AIDA, AKAP12, AKT1, AP3D1, APH1B, APP, ARMCX5-GPRASP2, ARRB1, ATP2B4, BAK1, BCAP31, BCL2, BCR, BRK1, CALM3, CASP3, CAST, CAT, CCT2, CCT4, CCT7, CD276, CD59, CFHR4, CHST4, CLIC4, COTL1, COX7C, CPE, CROT, CTSB, CXCL12, CXCR4, DISP1, DNAAF19, DNMBP, DPH3, DPP4, DUSP3, EDEM3, ENPP2, FBXO33, FEZ1, FHOD3, FIS1, FLII, FZD1, GCKR, GRAMD4, HSD17B4, HSPA9, HSPD1, IGFBP1, IRF1, ITGB5, JUN, KEAP1, LAMTOR1, LRAT, LRP8, LRRK2, LTBR, LYAR, MAP1B, MAP3K5, MICU2, MMP12, MRPL21, MYOC, NDUFA11, NEURL1, NMB, NUS1, PARK7, PARP14, PCDHGC3, PDGFRA, PENK, PIK3R2, PLB1, PNP, POLB, PPP3CA, PRDX2, PRELID1, PRKAR1A, PSMC5, PSMD8, PTGER3, PXN, PYCARD, RARG, RIPK2, RPL23, RPL23A, RPS25, RPS27L, RTN4R, SASH1, SCN1B, SELENON, SEMA7A, SIGMAR1, SIX4, SLC25A6, SLC27A4, SLIT2, SNAP29, SOAT2, SOCS1, SOCS5, SPI1, SPINT1, SRD5A3, SRI, STX1A, SYT12, TNFAIP3, TPST1, TRAPPC3, TREM2, TRIM13, TSPAN8, TTL, TUFM, UBQLN2, VEGFC, XRCC5, YWHAB, YWHAE, ZMPSTE24, ZPR1
Column: NIHMS2045162-supplement-Supplementary_Table_2.xls-GO_MSC-MEMvsMSC-KSHVMEM_Long-Unnamed_84

Genes (131): ABCB11, ACO2, ACSL1, AK3, ANXA1, ARMCX5-GPRASP2, ARPC5L, ATP2B1, BAG4, BANK1, BDKRB2, BMS1, BUD23, C1QTNF3, CACNG8, CAMK2D, CAPN2, CBFB, CCT5, CD44, CDC27, CLIC4, CMKLR1, CNTN4, CPT1A, CXCL10, CXCL12, CYRIA, DBI, DKK1, DNAJB1, ELOVL1, ETF1, EXTL3, FGL2, FHOD3, GBA1, GFAP, GFPT1, GNAZ, GPER1, GRAMD4, GRIN1, GSTO2, HEXB, HOXB7, HSP90AA1, HSPD1, IL34, IL6R, IRF1, ITGA3, ITGB1, KAZALD1, KIF13B, LRP8, LY96, MAGT1, MAN1B1, MAPK9, MC1R, METTL16, MMP2, MPC2, MRPL16, MRPL57, MSX1, NAA10, NBN, NDUFAF2, NEURL1, NFKB1, NIPSNAP2, NOX4, NUCLEOLIN, OSR1, PARK7, PARP14, PHYH, PIP4K2B, PLCB1, PLCE1, PPP3CA, PRDX2, PRELID1, PRMT6, PSMC3, PTGER4, PTPRE, RAB1A, RAB8A, RAG1, RDX, RHOD, RIGI, RNF125, RNF19B, RPS18, RTN4R, SART1, SDC4, SELENON, SEMA4F, SHANK3, SIRPB1, SIRT6, SLC25A46, SLC66A1, SOD2, SQSTM1, SRP72, ST3GAL4, STX1B, SWAP70, TCTN1, TIAM1, TMC1, TMOD1, TNFSF4, TSPAN6, TTC8, UBASH3B, UFD1, UGGT1, USP5, VEGFC, XRCC5, YWHAE, YWHAQ, ZFP36L2, ZPR1
Column: NIHMS2045162-supplement-Supplementary_Table_2.xls-GO_MSC-MEMvsMSC-KSHVMEM_Long-Unnamed_85

Genes (124): ABCC8, ADGRE2, AMFR, ARF6, ARL2, ASAH1, ATP1A1, ATP5IF1, B4GAT1, BAG3, BCL2, BRK1, C1QBP, C1QTNF3, CA7, CACNA2D1, CALM1, CAMK1, CAPZA2, CASK, CBFB, CDK4, CHMP2B, CHRNA9, CHST4, COL11A1, COX4I1, CYFIP1, CYRIA, DVL1, ERLIN1, ETFA, EXT2, FCF1, FURIN, FZD1, GFAP, GIP, GLRX3, GPER1, H2AX, HECTD1, HIPK2, HSPD1, HSPH1, IDE, IL6ST, IRAK4, IRF1, ITGB1, KL, KREMEN2, LGALS3, LMAN1, LRRK2, MAN1B1, MAN2B1, MAPK9, MBTPS2, MEF2C, MKKS, MRPL11, MRPS27, MTERF3, MYRIP, NDUFA5, NDUFAF2, NIBAN2, NLRP3, NMT1, NOP56, NPM1, NRBP1, NTRK3, NUCLEOLIN, OSR1, PEBP1, PIK3CB, PIK3R1, PIK3R2, PLA2G10, PMAIP1, PRELID1, PRKAR1A, PSMD13, PTPRO, PXN, RAC2, RAG1, RALA, RANGRF, RELB, RET, RIPK2, RPL19, RPN1, RRAGC, RSAD2, SEC16B, SEMA4B, SEMA4F, SH3GLB1, SLC27A4, SLC35B2, SLIT2, SMARCC1, SRI, STOML2, STUB1, SWAP70, TBX3, TESC, TGM2, TMED10, TOMM22, TRPV2, TYRO3, UBASH3B, UGGT1, USP5, USP7, WFS1, WNT5B, YTHDF2
Column: NIHMS2045162-supplement-Supplementary_Table_2.xls-GO_MSC-MEMvsMSC-KSHVMEM_Long-Unnamed_86

Genes (122): ABCB11, AKR1A1, ALOX15B, APP, ARRB1, ATP2B1, ATP5IF1, BCL2, BMP4, BRK1, CA7, CALM3, CALR, CAPZA1, CAPZB, CASP3, CTRC, CXCL10, CXCL12, DRG1, E2F1, EEF1E1, EGF, EHD3, EIF3M, ERI3, ETV5, FBXO4, FZD5, GAL, GALNT7, GDAP1, GIT1, GLUD1, HAS2, HCAR2, HSP90AA1, HSPA5, HSPD1, HYOU1, ICAM1, IL4R, IL6R, IL6ST, IRF1, ISCU, ITGA4, ITGB1, KCNB1, KCNQ3, KDELR1, LGR4, LMOD2, LTBR, MAP3K5, MDH2, MEF2C, MKKS, MPHOSPH10, MRPL58, MYOC, NAXE, NCKAP1, NDFIP1, NIBAN2, NRCAM, NUS1, PARK7, PARP1, PARP14, PCDH17, PCLO, PFKM, PIGH, PLA2G10, PLCB1, PLEKHG4, PLOD3, PPP1CA, PPP1R13L, PPP1R9B, PRELID1, PRKCZ, PTN, PTPRC, RAB7A, RANGRF, RARG, RET, RHOC, RHOQ, RPS19, RUVBL1, SDC1, SDHB, SEMA4F, SEMA6B, SIGMAR1, SLC25A33, SLC25A5, SMDT1, SOAT1, SOCS4, SPINT1, ST3GAL4, STX1A, SYAP1, TIAM1, TMF1, TNFRSF21, TNFSF15, TRPV2, UBQLN1, UQCC2, UTP6, VEGFC, VTCN1, WASHC5, WDR83OS, YES1, ZDHHC2, ZNF365
Column: NIHMS2045162-supplement-Supplementary_Table_2.xls-GO_MSC-MEMvsMSC-KSHVMEM_Long-Unnamed_87

Genes (114): ABCC8, ACP6, ACVR1C, AIDA, ANXA1, ARHGAP6, ARL2, ATP1A1, ATP5PD, ATP6V0D1, B2M, BAG1, BCL2, BID, C1QBP, CAPZB, CAV2, CBFB, CCR1, CD59, CDC20B, CFL1, CHMP5, CIB1, CIMAP3, CLIC4, COG6, CSGALNACT2, ECSCR, EDEM3, EEF1A2, EPHB1, ERCC1, ERLIN2, ETFB, FAIM, FHOD1, G6PD, GAL, GALNT13, GBA1, GCLM, GFM2, GLRX3, GLUD1, GPD1L, GPER1, GSTO1, GTPBP4, HADHA, HSP90AB1, HSPH1, HYAL2, IKBKB, IL4, INSIG1, IRX3, KCNA2, KCNK13, LACC1, LAMTOR5, LY96, MACROH2A1, MDK, MEF2C, METTL3, MFSD2A, MKKS, NDUFA7, NDUFB1, NEURL1, NUDT15, NUMB, OPRL1, OSR1, PARD6B, PARK7, PCDH17, PES1, PFN2, PLA2G3, PMAIP1, PPP3CA, PTGER4, PTPRC, QRSL1, RAP2B, SDHAF2, SEMA6B, SEMA7A, SERP1, SESN3, SF3B2, SLC11A2, SLC25A1, SLIT2, SOCS1, SOCS5, SOD1, STARD10, STRA6, SUMO2, SYNDIG1, TECR, TLR4, TNFAIP3, TPRG1L, TREM2, TTC36, TTL, WDR46, XYLT1, YWHAZ, ZNHIT1
Column: NIHMS2045162-supplement-Supplementary_Table_2.xls-GO_MSC-MEMvsMSC-KSHVMEM_Long-Unnamed_88

Genes (113): ACVR1C, ADD3, AKT1, APOO, APP, ARHGAP42, ATP1A1, ATP2B1, ATP5IF1, B4GALT2, BAD, BCL10, BCL2, BECN1, BRK1, C1QBP, CAMLG, CAPZB, CCT4, CD276, CD47, CFHR4, CLCF1, CLCN3, COX7B, CXCL10, DAD1, DLAT, DPM3, ECHS1, EMILIN1, EPS8, EXTL3, FGL2, FLT3, GIP, GPER1, GRAMD4, GRM8, GSK3A, HECW1, HSP90B1, HSPA1L, IFIH1, IFIT5, ITGA4, LAS1L, LRIG1, LYPLA1, MAN2A1, MIEF2, MRPL54, MRPS5, MSH2, MYOC, NDUFB7, NPAS2, NPM1, NQO1, NUBP1, NUDT4, OXCT1, PARP1, PARP14, PDCD5, PDE4B, PDGFRA, PFN2, PIN4, PLCB1, PMAIP1, POMT2, PPP3CA, PRKAR1A, PSMC6, PTDSS1, PTN, PTPRC, PUF60, PYCARD, RALA, RELN, RIPK2, RNF112, RPL13A, RPL30, RPS7, RRAD, RSAD2, RUNX3, SAE1, SCN1B, SDC4, SHANK3, SIL1, SOCS1, SOD1, SUMO2, TGFB3, TGM2, TMEM14A, TNFSF4, TRIM13, TTC8, TYRO3, UBASH3B, UBXN4, VEGFC, VTI1B, WASF3, XRCC5, YWHAE, ZMPSTE24
Column: NIHMS2045162-supplement-Supplementary_Table_2.xls-GO_MSC-MEMvsMSC-KSHVMEM_Long-Unnamed_89

Genes (110): AATF, ACAA2, ALG1, APP, ARL2, ATP5F1B, ATP5PF, ATP6V0D1, BANF1, CALM1, CALM3, CASP3, CD47, COTL1, CPT1A, CXCR4, DBI, DDRGK1, EEF1E1, EGR3, EIF5A, FAM8A1, FASTKD2, FMN2, FURIN, GIP, GIPC1, HADHB, HSP90AA1, HSPD1, IDE, IL4, IL6ST, KIF13B, LMOD2, MAGED1, MAN1B1, MANBA, MDK, MEF2C, MSN, NAP1L1, NEURL1, NTRK3, OGDH, OPRL1, OSBPL8, OXCT1, PARK7, PCDHB5, PENK, PFDN2, PGP, PHF23, PKM, PKN1, PLA2G12A, PLA2G3, PPP3CA, PQBP1, PRKAR1A, PSD4, PSMC4, PSME3, PTPRC, PYCARD, RAP2B, RGS4, RIPK2, RPS17, RPS19, RTN4R, S100A6, SAR1A, SDHD, SEC62, SELENOT, SHANK3, SIPA1, SIRPB1, SIX4, SKP1, SMARCE1, SMYD3, SOCS1, SPINT1, SPTBN4, SRI, STT3B, SYT11, TCTN1, TGFB3, TGFBR3, TMED2, TMSB4X, TRAF3IP2, TRPV2, TSPAN6, TTBK1, TUBA1A, UBASH3B, UBL5, URI1, VPS41, WARS2, WDR36, WFS1, XRN2, YWHAE, ZYG11B
Column: NIHMS2045162-supplement-Supplementary_Table_2.xls-GO_MSC-MEMvsMSC-KSHVMEM_Long-Unnamed_90

Genes (106): ABCB11, ADTRP, ANXA1, APP, ARPC1B, BCL2, CAPZA2, CASK, CASS4, COPA, COX17, COX7C, CXCR4, DDB1, DDX21, DNAJC21, DNAJC3, DOLK, EPB41L5, EPHB1, ERCC1, ESPL1, FHOD3, FIS1, GIPC1, GNAI3, GRPEL1, GRWD1, GXYLT1, HADH, HECTD1, HSPA5, IL4R, INPP1, IRF1, ITGA4, ITGB2, LACC1, LAPTM5, LGR4, MFAP2, MMP12, MMP2, MRPL22, MRPL48, MYL2, NDUFA8, NDUFA9, NQO1, NTRK3, ORAI1, OSR1, OST4, PAPSS2, PFKM, PGM3, PIK3R1, PLOD3, PNPLA6, PPP2R1A, PPP3CA, PRDX2, PRKAR1A, PROCR, PSMC3, PTGER3, PTGER4, PTPRC, RAB13, RABL3, RAC2, RAG1, RAP1GAP, RET, RHOQ, RIPK3, RPL6, RPL7, RPS16, RPS8, SCG5, SEMA6B, SERP2, SIRPB1, SLC27A4, SLC9A2, SMAD6, SOD1, SPTBN4, SRI, ST3GAL4, TBX3, TFPI, TGM2, TMEM38B, TNFSF4, TSPAN10, UBA6, UBR3, UCHL5, UFM1, WASHC5, WNT5B, YES1, YWHAE, ZDHHC20
Column: NIHMS2045162-supplement-Supplementary_Table_2.xls-GO_MSC-MEMvsMSC-KSHVMEM_Long-Unnamed_91

Genes (106): ACACA, ACTR3, ACVR1C, ADD1, ALG14, ANXA1, ARF6, ARHGAP42, ATP2B1, B4GALNT2, B4GAT1, C1QBP, CASK, CCT3, CD59, CD63, COTL1, CPE, CXCL10, CXCR4, DDX10, DEGS1, DKK1, DRG1, EBNA1BP2, ELOB, EXOSC7, FKBP11, FOXRED2, GALNT13, GFAP, GPD1L, GPER1, GRAMD1C, GRAMD4, GSPT2, HSCB, HSPBP1, HTRA1, IDS, IKBKB, IL6R, ITGA4, JPT2, LGALS3, LTBP4, MAPKAP1, MCTP1, MEF2C, MFN2, MOAP1, MRPL21, MSN, NDUFAF2, NDUFC1, NENF, NEURL1, NOL6, PARK7, PDGFC, PDGFRA, PGRMC1, PIK3CG, PIK3R2, PIP5K1C, PKN1, PLCB1, PMAIP1, POGLUT1, PPP3CA, PRKAR1A, PTPRC, RAB7A, RAC2, RAG1, RHOD, RIPK3, SALL1, SDCBP, SEMA4F, SGK3, SIGMAR1, SIX2, SLC25A5, SNX12, SOAT1, SOCS5, STX1A, SUCLA2, SUCO, SUGT1, SWAP70, SYNDIG1, TGM2, TIPARP, TMOD2, TNFRSF21, TNFRSF9, TNFSF4, TRAPPC3, TSFM, TTC36, TUBA1A, UBA52, UQCRB, WFS1
Column: NIHMS2045162-supplement-Supplementary_Table_2.xls-GO_MSC-MEMvsMSC-KSHVMEM_Long-Unnamed_92

Paper: PMC12068558 (part 11 of 19)
